Paper: PMC6026601
Gene lists read by software from the paper's tables and supplementary files (Rummagene). Names were converted to human gene symbols, whatever the organism studied; row order is not kept.

Column: TCA-9-885.nxml--Item
Caption: A CT scan taken in January 20**1**  NGS and IHC results of biopsy tissue sampleEGFRALKERBB2BRAFMETRETROS1KRASJAK2PD‐L1
Genes (9): ALK BRAF EGFR ERBB2 JAK2 KRAS MET RET ROS1
